Source: Rummagene, which extracts columns of genes from supplementary tables. Genes are given as human symbols even where the study used another organism, and not in the table's order.

Genes (481): A3GALT2, AARD, ABCA13, ABCC2, ABHD12B, ADAMTS20, ADAMTS5, ADGRB3, ADGRD2, ADRA2C, AGTR2, AICDA, AKNAD1, ALDH1L1, ALPG, ANKRD33B, ANO1, APCDD1, APOBEC3B, ARHGAP4, ARHGEF33, ARMH4, ASCL5, ASF1B, ASIC2, ASIC5, ASPNAT, BCAT1, BCHE, BIRC3, BMP5, BRINP2, BRIP1, BRME1, C14orf39, C1orf87, C2CD4D, C6orf15, C8G, CA8, CACNA1E, CADPS, CALCR, CAPN6, CBARP, CCDC177, CCDC60, CCDC89, CCL19, CCL24, CCND1, CCR7, CD2, CD247, CD3D, CD3E, CD3G, CDH2, CDKN2A, CDKN2C, CDT1, CDX2, CELSR3, CENPK, CENPW, CFHR4, CHGA, CHRM3, CHRM5, CLDN6, CLGN, CNR2, CNTD1, CNTN5, CNTNAP4, COL26A1, COL28A1, COL4A4, CPB2, CR1L, CSAG1, CSH2, CSMD3, CST1, CST5, CTRC, CXCL17, CXCR5, CYP4B1, CYP4F12, CYP4Z1, CYTL1, DACH2, DACT1, DAND5, DAW1, DCAF12L2, DCST2, DCT, DERL3, DGKI, DIRAS1, DIRAS2, DKK1, DLX1, DLX2, DLX3, DMBT1, DMRTA2, DNAH10, DNAH9, DNAJC5G, DOC2B, DPP4, DPPA2, DPYSL4, E2F7, EAF2, EFEMP2, EFNB3, EFR3B, EGFL7, ENPEP, ENPP6, EPHX3, EXOC3L4, FADS6, FAM111B, FAM178B, FAM184A, FAM43B, FAM9C, FCER2, FCRL4, FCRLA, FDCSP, FGF19, FGF20, FKBP10, FKBP6, FMN2, FMO3, FOXD3, FOXE3, FREM2, FRG2B, FRG2C, FRMPD1, FSTL5, GABRA2, GABRA3, GABRB1, GABRG1, GABRP, GALNT13, GAP43, GBX1, GCK, GLI1, GNAT3, GOLGA6L7, GPC6, GPM6A, GPR150, GPR171, GPR25, GPR62, GRIA1, GRIA2, GRIA3, GRIK5, GRIN2C, GRM1, GUCA1A, H2BC11, H2BC17, HCAR1, HELT, HENMT1, HEPH, HHIP, HHIPL2, HKDC1, HMGA2, HMSD, HNF4A, HOXC12, HPDL, HSPA12A, HTR2C, IDO1, IGDCC4, IGF2, IGFALS, IGFN1, IGLL1, IGLON5, IGSF1, IL17REL, IL40, INHBB, IRAK3, IRX6, ISL1, ITPRID1, IZUMO4, KANK4, KBTBD12, KCNF1, KCNH4, KCNJ4, KCNS1, KEL, KIF26B, KIF6, KIR3DL1, KIR3DL3, KLHL35, KLRC2, KLRC4, KRT20, KRT24, KRT27, KRTAP3-1, L1TD1, LAMA1, LARGE2, LDHC, LGSN, LHFPL4, LHX1, LHX2, LIF, LIPE, LPO, LTB, LY6G6D, LY6G6F-LY6G6D, LYPD8, MAGEA11, MAGEA8, MAGEB6, MAGEL2, MAJIN, MALRD1, MAP1A, MAP3K14, MAP6, MAPK4, MARCHF11, MCHR1, MCM2, MCM5, MDGA2, MEI1, MEI4, MFAP2, MFAP3L, MLXIPL, MMP16, MMP20, MPPED1, MS4A1, MSX2, MT1A, MT1B, MT4, MUC4, MUCL1, MYLK3, MYO3A, MYO3B, MYRFL, NAA11, NACAD, NAP1L2, NAP1L3, NAV3, NCR3, NELL2, NEURL1, NEURL1B, NFE2, NKAIN2, NKD1, NKX2-1, NKX2-3, NKX6-1, NOS2, NOTUM, NPM2, NPTX2, NRIP3, NXPE2, NYAP1, OBP2A, ODC1, OGN, OLFM1, OPCML, OPN5, OR2B2, OR2B6, ORM1, OTOS, OTUD7A, PAEP, PAK5, PAPPA2, PAX6, PCDHA6, PCDHB11, PCDHB2, PCDHB4, PCDHB5, PCDHB6, PCDHGA10, PCDHGA2, PCDHGA3, PCDHGB1, PCDHGB6, PCP4L1, PCYT1B, PDE11A, PEG3, PER3, PFN3, PGBDF, PKHD1, PKNOX2, PLA2G4D, PLEKHG4, PLPPR1, PLPPR3, PMP2, PNMA6E, PNPLA5, POU2AF2, POU3F4, POU6F2, PPM1N, PRAP1, PRDM13, PRIMA1, PRMT8, PRODH, PRSS36, PSG3, PTH1R, PTPRD, PYDC1, RAD9B, RBP3, REG1A, RFC4, RHEBL1, RIBC2, RIMBP2, RLBP1, RMI2, RNF17, RNF212, ROPN1B, RSPO4, RXFP1, RXRG, SALL1, SAMD5, SCAND3, SCG2, SCML4, SCN9A, SDK2, SERPINA5, SERPIND1, SHANK1, SHCBP1L, SHD, SHISAL2A, SHOC1, SLC16A8, SLC22A11, SLC22A31, SLC26A9, SLC29A4, SLC38A4, SLC38A8, SLC4A3, SLC4A8, SLC5A12, SLC5A4, SLC6A20, SLC7A11, SLC8A2, SLFN13, SLITRK1, SLITRK4, SMC1B, SMPD3, SNCB, SNX31, SOHLH2, SOX30, SPIB, SPIC, SPINK9, SPMIP5, SPO11, SPON1, SSTR5, ST8SIA2, STAG3, STK32B, SULT1E1, SYCE2, SYCP2, SYN2, SYNGR3, SYT3, SYT7, TAC1, TACR2, TAF7L, TAS2R60, TBX20, TBX5, TCEA3, TCEAL5, TCERG1L, TCF19, TCHHL1, TCL1A, TCP11, TDRD10, TDRD9, TFF2, TLR10, TLX2, TLX3, TM6SF2, TMC8, TMEM158, TMEM215, TMEM255A, TMEM59L, TMEM71, TMPRSS15, TNFRSF13B, TP73, TRAM1L1, TRIM48, TRIM74, TUBA3E, TUBB3, TYRP1, UBD, UBXN10, UGT3A2, UNC5C, UNC80, UPB1, UROC1, VCAN, VCX, VEPH1, VPS37D, VSIG8, WDR76, WIF1, XAGE2, XPNPEP2, ZC4H2, ZFR2, ZNF488, ZNF541, ZNF556, ZNF676, ZNF683, ZNF727, ZNF80, ZPBP2
Column: cd-22-0489_supplementary_table_s11_suppst11.xlsx-Supplementary_Table_S11-Supplementary_Table_S11_Differentially_expressed_protein-coding_genes_between_HPV_and_HPV-_CESC_and_HNSCC
Caption: DEG HPV+ vs. HPV- CESC/HNSCC  Click here for additional data file

Genes (482): A3GALT2, AARD, ABCA13, ABCC2, ABHD12B, ADAMTS20, ADAMTS5, ADGRB3, ADGRD2, ADRA2C, AGTR2, AICDA, AKNAD1, ALDH1L1, ALPG, ANKRD33B, ANO1, APCDD1, APOBEC3B, ARHGAP4, ARHGEF33, ARMH4, ASCL5, ASF1B, ASIC2, ASIC5, ASPNAT, BCAT1, BCHE, BIRC3, BMP5, BRINP2, BRIP1, BRME1, C14orf39, C1orf87, C2CD4D, C6orf15, C8G, CA8, CACNA1E, CADPS, CALCR, CAPN6, CBARP, CCDC177, CCDC60, CCDC89, CCL19, CCL24, CCND1, CCR7, CD2, CD247, CD3D, CD3E, CD3G, CDH2, CDKN2A, CDKN2C, CDT1, CDX2, CELSR3, CENPK, CENPW, CFHR4, CHGA, CHRM3, CHRM5, CLDN6, CLGN, CNR2, CNTD1, CNTN5, CNTNAP4, COL26A1, COL28A1, COL4A4, CPB2, CR1L, CSAG1, CSH2, CSMD3, CST1, CST5, CTRC, CXCL17, CXCR5, CYP4B1, CYP4F12, CYP4Z1, CYTL1, DACH2, DACT1, DAND5, DAW1, DCAF12L2, DCST2, DCT, DERL3, DGKI, DIRAS1, DIRAS2, DKK1, DLX1, DLX2, DLX3, DMBT1, DMRTA2, DNAH10, DNAH9, DNAJC5G, DOC2B, DPP4, DPPA2, DPYSL4, E2F7, EAF2, EFEMP2, EFNB3, EFR3B, EGFL7, ENPEP, ENPP6, EPHX3, EXOC3L4, FADS6, FAM111B, FAM178B, FAM184A, FAM43B, FAM9C, FCER2, FCRL4, FCRLA, FDCSP, FGF19, FGF20, FKBP10, FKBP6, FMN2, FMO3, FOXD3, FOXE3, FREM2, FRG2B, FRG2C, FRMPD1, FSTL5, GABRA2, GABRA3, GABRB1, GABRG1, GABRP, GALNT13, GAP43, GBX1, GCK, GLI1, GNAT3, GOLGA6L7, GPC6, GPM6A, GPR150, GPR171, GPR25, GPR62, GRIA1, GRIA2, GRIA3, GRIK5, GRIN2C, GRM1, GUCA1A, H2BC11, H2BC17, HCAR1, HELT, HENMT1, HEPH, HHIP, HHIPL2, HKDC1, HMGA2, HMSD, HNF4A, HOXC12, HPDL, HSPA12A, HTR2C, IDO1, IGDCC4, IGF2, IGFALS, IGFN1, IGLL1, IGLON5, IGSF1, IL17REL, IL40, INHBB, IRAK3, IRX6, ISL1, ITPRID1, IZUMO4, KANK4, KBTBD12, KCNF1, KCNH4, KCNJ4, KCNS1, KEL, KIF26B, KIF6, KIR3DL1, KIR3DL3, KLHL35, KLRC2, KLRC4, KLRC4-KLRK1, KRT20, KRT24, KRT27, KRTAP3-1, L1TD1, LAMA1, LARGE2, LDHC, LGSN, LHFPL4, LHX1, LHX2, LIF, LIPE, LPO, LTB, LY6G6D, LY6G6F-LY6G6D, LYPD8, MAGEA11, MAGEA8, MAGEB6, MAGEL2, MAJIN, MALRD1, MAP1A, MAP3K14, MAP6, MAPK4, MARCHF11, MCHR1, MCM2, MCM5, MDGA2, MEI1, MEI4, MFAP2, MFAP3L, MLXIPL, MMP16, MMP20, MPPED1, MS4A1, MSX2, MT1A, MT1B, MT4, MUC4, MUCL1, MYLK3, MYO3A, MYO3B, MYRFL, NAA11, NACAD, NAP1L2, NAP1L3, NAV3, NCR3, NELL2, NEURL1, NEURL1B, NFE2, NKAIN2, NKD1, NKX2-1, NKX2-3, NKX6-1, NOS2, NOTUM, NPM2, NPTX2, NRIP3, NXPE2, NYAP1, OBP2A, ODC1, OGN, OLFM1, OPCML, OPN5, OR2B2, OR2B6, ORM1, OTOS, OTUD7A, PAEP, PAK5, PAPPA2, PAX6, PCDHA6, PCDHB11, PCDHB2, PCDHB4, PCDHB5, PCDHB6, PCDHGA10, PCDHGA2, PCDHGA3, PCDHGB1, PCDHGB6, PCP4L1, PCYT1B, PDE11A, PEG3, PER3, PFN3, PGBDF, PKHD1, PKNOX2, PLA2G4D, PLEKHG4, PLPPR1, PLPPR3, PMP2, PNMA6E, PNPLA5, POU2AF2, POU3F4, POU6F2, PPM1N, PRAP1, PRDM13, PRIMA1, PRMT8, PRODH, PRSS36, PSG3, PTH1R, PTPRD, PYDC1, RAD9B, RBP3, REG1A, RFC4, RHEBL1, RIBC2, RIMBP2, RLBP1, RMI2, RNF17, RNF212, ROPN1B, RSPO4, RXFP1, RXRG, SALL1, SAMD5, SCAND3, SCG2, SCML4, SCN9A, SDK2, SERPINA5, SERPIND1, SHANK1, SHCBP1L, SHD, SHISAL2A, SHOC1, SLC16A8, SLC22A11, SLC22A31, SLC26A9, SLC29A4, SLC38A4, SLC38A8, SLC4A3, SLC4A8, SLC5A12, SLC5A4, SLC6A20, SLC7A11, SLC8A2, SLFN13, SLITRK1, SLITRK4, SMC1B, SMPD3, SNCB, SNX31, SOHLH2, SOX30, SPIB, SPIC, SPINK9, SPMIP5, SPO11, SPON1, SSTR5, ST8SIA2, STAG3, STK32B, SULT1E1, SYCE2, SYCP2, SYN2, SYNGR3, SYT3, SYT7, TAC1, TACR2, TAF7L, TAS2R60, TBX20, TBX5, TCEA3, TCEAL5, TCERG1L, TCF19, TCHHL1, TCL1A, TCP11, TDRD10, TDRD9, TFF2, TLR10, TLX2, TLX3, TM6SF2, TMC8, TMEM158, TMEM215, TMEM255A, TMEM59L, TMEM71, TMPRSS15, TNFRSF13B, TP73, TRAM1L1, TRIM48, TRIM74, TUBA3E, TUBB3, TYRP1, UBD, UBXN10, UGT3A2, UNC5C, UNC80, UPB1, UROC1, VCAN, VCX, VEPH1, VPS37D, VSIG8, WDR76, WIF1, XAGE2, XPNPEP2, ZC4H2, ZFR2, ZNF488, ZNF541, ZNF556, ZNF676, ZNF683, ZNF727, ZNF80, ZPBP2
Column: cd-22-0489_supplementary_table_s11_suppst11.xlsx-Supplementary_Table_S11-Unnamed_5
Caption: DEG HPV+ vs. HPV- CESC/HNSCC  Click here for additional data file

Genes (5): DCDC1, FOXN3, RHBDD1, ST3GAL1, XYLT1
Column: cd-22-0489_supplementary_table_s4_suppst4.xlsx-Supplementary_Table_S4-Unnamed_9
Caption: HPV42 integration sites in DPA  Click here for additional data file

Genes (61): AKAP13, AMMECR1, ANAPC10, ANKS6, APMAP, C8orf33, CDC42EP1, CHCHD2, CHMP1B, CHMP2A, CHTF8, CSNK1D, CSNK1E, DSC2, DSG2, DTNA, ECHS1, EFR3B, EIF4ENIF1, EPB41L5, EPHA2, EXOC3, FAU, GIGYF1, GTPBP10, H1-2, H2AC6, HMGN2, HOMER1, KIAA0753, KLF16, LSR, MANF, MOB4, MRPS11, NISCH, NOTCH2, NUSAP1, OARD1, PIK3R1, PLEKHA1, PSMD4, PTPN13, RASAL2, RBIS, RPL36AL, RPS28, SCP2, SELENOH, SPICE1, STRN3, STXBP3, TMA16, TP53RK, TRAFD1, TRIP11, UBE2S, UBE3A, VANGL1, WDR6, ZNF771
Column: cd-22-0489_supplementary_table_s8_suppst8.xlsx-Supplementary_Table_S8-Unnamed_1
Caption: HPV42- and HPV16-E6 BioID  Click here for additional data file

Genes (129): ABCE1, AKAP13, ALKBH2, ALKBH3, ALKBH5, AMMECR1L, ARRDC1, AUH, AURKA, AURKAIP1, BUD23, C19orf53, C1orf122, C8orf33, CAPRIN1, CC2D1A, CCDC124, CCNB1, CDC20, CENPV, CHMP2A, CHTF8, CHTOP, CKAP2, COL14A1, CSNK1D, CSNK1E, CTDSPL2, DONSON, DPF2, EDF1, EHHADH, FAU, GAS2L3, GATAD1, GOLGA2, GTPBP1, GTSE1, H1-2, H2AC6, HADHA, HIRA, HMMR, HOMER1, HOXA5, KIFC1, KLF16, LCMT2, LENG1, LRRC47, MACF1, MAML1, MAP7, MAPK13, METTL17, MPG, MPP7, MRGBP, MRPL14, MRPL45, MRPS11, MRRF, NDUFS5, NDUFV2, NFYA, NOA1, NOL7, NOSIP, NSUN4, NTHL1, NUSAP1, OARD1, PCLAF, PDIA5, PKP4, PLCB3, PNKP, POGLUT1, POLDIP3, PRR36, PSMC3IP, PSRC1, PTTG1, RBM23, RBM3, RIOX1, RIOX2, RNF20, RNMT, RPL13, RPL19, RPL36AL, RPL38, RPS14, RPS15, RPS16, RPS17, RPS28, RPUSD3, RRP36, SEC23B, SEC24A, SELENOH, SHOC2, SMNDC1, SPAST, SPOUT1, SRP14, SUPV3L1, SZRD1, THYN1, TMA16, TMEM214, TP53RK, TRIM3, TRPT1, TSG101, TSLIG3B, UBE2S, UNG, UTP18, VPS37B, VRK1, WARS2, WDR46, XTBD1, YRDC, ZNF768, ZNF771
Column: cd-22-0489_supplementary_table_s8_suppst8.xlsx-Supplementary_Table_S8-Unnamed_9
Caption: HPV42- and HPV16-E6 BioID  Click here for additional data file

Genes (132): AGAP3, AKAP13, ALMS1, AMOT, AP2M1, AP3M1, AP4M1, ARHGAP35, ARHGEF28, ARNT, ATF6, AURKA, BACH1, BAP1, BCOR, BIRC6, BRCA2, C2CD5, CABIN1, CABLES1, CAMKK1, CAVIN1, CBX4, CCDC102A, CCNA2, CCP110, CDK5, CDKAL1, CEP44, CHD8, CNDP2, CRAMP1, DCDC2, DLG5, DR1, E2F1, E2F3, E2F4, E2F5, ELF2, EMSY, ENTR1, ESRRA, FKBP15, FOXK2, GATAD1, GON4L, GPBP1L1, GPS2, HADHA, HCFC1, HDAC3, HIRA, HIVEP1, INO80E, KANSL1, KANSL3, KAT2B, KIAA0753, KIAA1671, KIF14, KMT2B, LATS1, LATS2, LIN52, LIN54, LIN9, LMO7, LRIF1, MAD2L2, MAP3K7, MGA, MYBL2, NACC1, NCOR1, NCOR2, NELFA, NFRKB, NUDT19, OBSL1, ODF2, OGT, PATJ, PDE8A, PDZRN3, PEAK1, PHF12, PI4K2B, PIK3C2A, PKN3, POLR3D, PRDX5, PTPN14, PTPN21, RB1, RBL1, RBL2, RICTOR, RPUSD3, RREB1, SECISBP2, SENP6, SETD1A, SPART, SS18L2, TAB1, TAB2, TAB3, TADA2A, TADA2B, TADA3, TAF1C, TAF4B, TAF6, TBL1XR1, TET1, TFDP1, TFDP2, THAP11, TP53, TRAFD1, TTC28, UBN1, UBN2, WWC2, YEATS2, YY1AP1, ZFC3H1, ZNF507, ZNF512B, ZNF518B, ZZZ3
Column: cd-22-0489_supplementary_table_s9_suppst9.xlsx-Supplementary_Table_S9-Unnamed_1
Caption: HPV42- and HPV16-E7 BioID  Click here for additional data file

Genes (106): AGAP3, ALKBH2, AMMECR1L, ARHGAP35, ARRDC1, BAP1, C19orf53, C1orf174, C2CD5, C8orf33, CBX4, CEP135, CHCHD2, CHD8, CHMP2A, CSNK1D, CSNK1E, DIAPH1, DPF2, E2F3, E2F4, E2F5, EHHADH, EMSY, FAM76B, GAS2L3, GATAD1, GATAD2A, GOLGA2, GON4L, H1-2, H2AC6, HADHA, HCFC1, HMGN2, HOMER1, KANSL3, KLF16, KMT2B, LIN54, LIN9, LRIF1, LRRC47, MALSU1, METTL17, MGA, MPG, MRPL54, MRPS11, MYBL2, NCOR1, NDUFS5, NFRKB, NFS1, NFYA, NOA1, NOMO3, NTHL1, OARD1, PARD3, PATJ, PHF21A, PKP4, PLEKHA7, POLDIP3, PPP1R35, PRR36, PSRC1, PTPN14, PXK, RB1, RBL2, RBM23, REPIN1, RIOX1, RPL36AL, RPL37A, RPUSD3, RRP36, SEC23B, SEC24A, SETD1A, SKIC8, SPAST, SPOUT1, SZRD1, TAB2, TAF4, TAF6, TFDP1, THOC5, TMA16, TRIM3, TRPT1, TSLIG3B, TXNDC12, UFM1, UNG, WARS2, XPA, XTBD1, YEATS2, YRDC, ZFC3H1, ZHX2, ZNF768
Column: cd-22-0489_supplementary_table_s9_suppst9.xlsx-Supplementary_Table_S9-Unnamed_9
Caption: HPV42- and HPV16-E7 BioID  Click here for additional data file

Paper: PMC9827110
